Gene lists read by software from the paper's tables and supplementary files (Rummagene). Names were converted to human gene symbols, whatever the organism studied; row order is not kept.

Genes (285): ZBTB33 ZNF282 THRAP3 TBP SAP30 ESRRA TRIM28 SKIL ZBTB11 TRIM24 REST RBM15 PHF20 DPF2 MITF AFF1 PYGO2 CTCFL DACH1 PCBP2 KDM6A MAX ZNF830 SFPQ UBTF BRCA1 FUS IRF2 KAT8 PML CREM HNRNPLL SAFB2 SP1 YBX1 TBL1XR1 NCOA4 ZBED1 HCFC1 BCLAF1 GABPB1 ZNF280A SMARCB1 ZC3H11A RFX5 ELK1 POU5F1 LEF1 SMARCC2 PTBP1 TAL1 NFIC FOXA1 ZMIZ1 ZFP91 CHAMP1 ZNF274 NFYA ZNF407 SRSF1 CXXC1 YY1 MAFF JUNB XRCC5 MCM2 MLLT1 RNF2 ZBTB7A EWSR1 MTA3 RLF CDC5L SMARCA5 NONO ERF RAD51 CEBPB RFX1 TRIP13 SUZ12 ZNF143 IKZF1 MTA2 NEUROD1 NFATC3 SIN3A RBBP5 EED ZSCAN29 RBM17 ARID1B ARNT BCOR GMEB1 HMBOX1 KHSRP GATAD2B TEAD4 YBX3 U2AF2 ARID3A TCF12 ASH1L STAT5A BCL11A TOE1 SNIP1 TAF15 PHB2 ATF2 CBX5 E2F6 ZBTB2 NR2F1 ETV6 SMARCE1 ARID2 ZNF184 SOX6 NFYB LARP7 MIER1 FIP1L1 ILF3 NBN BACH1 ZBTB8A CC2D1A EZH1 ZNF384 ZKSCAN1 ELF1 HES1 SETD1A ZNF639 POLR2A MYC PKNOX1 PRDM10 MCM5 GATA2 POLR2B MAFK ATF4 NCOA6 NKRF BRD9 NRF1 EGR1 USF2 RBM34 MGA ZHX1 PCBP1 NCOA1 ZNF592 NCOR1 MBD2 RB1 RBM22 NFXL1 SIX5 RBFOX2 RUNX1 POLR2G ZNF318 THRA ZZZ3 FOSL1 FOXM1 HNRNPUL1 SMC3 ZC3H8 KDM5B CBX4 LDB1 STAG1 TRIM25 SPI1 MYNN KDM4B BMI1 SRSF7 ATRX GTF2F1 MTA1 MEIS2 U2AF1 JUND MYBL2 HNRNPH1 ZBTB40 PHF21A NR2F2 CBX1 ZMYM3 KLF1 CBFA2T2 RBM25 JUN HDGF HNRNPL TARDBP CBFA2T3 NUFIP1 MEF2A MNT MXI1 L3MBTL2 NCOA2 DEAF1 EHMT2 NFRKB SAFB FOXK2 ATF7 ZNF410 HDAC3 GATA1 NR2C2 CCAR2 NR0B1 HLTF SETDB1 COPS2 NR2F6 CUX1 EZH2 GATAD2A ZBTB5 NFE2 E2F1 SMAD1 KDM1A KLF16 ZEB2 RBM39 TAF7 E2F7 EMSY RCOR1 SMAD2 MCM3 ARHGAP35 CTCF SMARCA4 TCF7L2 SRSF3 SMAD5 SNRNP70 MEN1 NR3C1 ZNF316 DNMT1 BHLHE40 CSDE1 CBX3 XRCC3 ATF3 MCM7 EP300 CTBP1 RBM14 HDAC2 ZNF24 SREBF1 DDX20 SRSF9 PHF8 ZFP36 E4F1 GABPA CREB3L1 THAP1 CEBPZ TCF7 SIN3B AGO1 E2F8 BAHD1 ELF4 NR2C1 HDAC1 HDAC6
Column: BLOODA_ADV-2024-015627-mmc3.xlsx-Individual_TF_Occupancies-Transcription_Factor

Paper: PMC12337194
